Paper: PMC6078963 (part 7 of 7)
Source: Rummagene, which extracts columns of genes from supplementary tables. Genes are given as human symbols even where the study used another organism, and not in the table's order.

Column: 41467_2018_5311_MOESM8_ESM.xlsx-Deg_K562_crisp-Genes
Caption: Direct binding of HLX on metabolic genes. a IPA analysis of K**5**  Supplementary Data 5
Genes (1667): TIMM13, TNFRSF10B, ROBO2, ZNF235, SCN9A, RNASET2, SLC27A4, CFAP299, CD53, LIF, FCGRT, ZNF483, NEURL1, ITM2A, MAGEA12, LOXL4, TM6SF1, FNBP1, DPF3, MS4A2, INA, PTPRB, IQSEC2, ZNF93, SYCP2, SCART1, CCDC92, ATP8B3, SP9, GRK3, IDH1, KALRN, FAM234A, SNTA1, ALKBH7, PPP1R26, SPATS2L, NIBAN1, RHBDD2, LDLRAD3, RRP36, ROBO3, NAGA, ASIC1, AP1S2, SPRY1, POLI, TIMM10, PLAUR, DAPK2, FNDC4, AZU1, WAS, RIOK1, APOL2, BMX, ROMO1, CEP70, UCP2, CFLAR, SMKR1, PSD4, S100A16, ZSWIM6, CBX7, HES1, SPARC, PHACTR2, PPT2, ASAP2, HOXA10, CLDN7, ITGA5, KLHDC7B, CKAP4, PKHD1L1, PTPN6, PKDCC, DLGAP1, AK1, PDCD4, GRWD1, NFIL3, NLRP6, FHAD1, ABCB4, NCS1, CFAP47, BMAL2, DCAF8L1, LIMD2, SDHAF4, GDF3, LITAF, BOP1, CXCL8, P4HA1, UQCC5, C5, NDUFAF8, MAP1A, DOCK4, RFX2, STAT3, TP53I11, H3C12, DMBX1, DMAC1, ULK4, ALG14, SLC39A8, H2BC26, LNX1, RAD9B, RIN1, IL18, ACOT7, POLD4, AFG2B, MYCL, SELPLG, SRPX, GFUS, AMDHD2, CCDC141, CD55, TXK, ACTG1, DNASE2, IFI27L2, BTN2A2, ZFHX4, CPS1, PSMG1, ZNF608, KCNE3, POGK, FADS2, IL10RB, TRIM71, PLEKHA7, RASA4B, CCDC86, XYLT1, DPF1, SYCP2L, JRKL, ARHGAP42, SLC22A5, PCDHB2, HSPB3, ZNF641, ARHGAP4, TPM4, THBD, DMAP1, TMEM216, ZNF90, IFITM2, PRKCQ, MAST4, CTPS1, SLC36A1, SRC, ARL8A, CFAP58, FMNL3, AGA, WDR3, FGFR1, RGS20, ASPH, PLPPR3, ABCG2, CYP2R1, AKNA, CAVIN1, CERK, ZFP90, LANCL2, FXYD5, CRYBA4, PCK2, RAC2, NIPSNAP3B, GEMIN5, CEMP1, USHBP1, C11orf24, MAGOHB, GSTP1, COTL1, UTP15, COPS9, HIP1, CALCOCO2, SLCO4C1, DMXL2, CYB5A, UQCRQ, PLXND1, CPAMD8, RNASE6, C12orf76, DUSP8, SELENOW, CD93, EFNA3, PTGES3L-AARSD1, MAGEB10, SH2D2A, RNF145, ANXA4, INHA, OSBP2, TOE1, KCNG1, TPK1, PLCB2, ZP3, EFCAB13, PRXL2B, FAXDC2, ZNF232, MANEAL, ATAD3B, SLC2A14, GALC, DRAM2, PDE1B, TPBG, EBF4, LDAF1, LONRF1, ADAMTS7, CCNG1, PRKCE, SH3BP2, ESAM, HPSE, STK17B, TDO2, KLHL25, SH3KBP1, ALAS2, GMNN, LMO7, FAIM, SOX4, EPS15, QTRT1, EDEM1, PLCL2, PYGB, TNRC18, GNG11, SSX1, TBL1X, SDC4, IL18R1, SAT1, DDAH2, SMAGP, MEF2D, MAGI2, RILPL2, HMGA2, LAMB4, IMPG2, ADAM11, UBXN10, SCN4A, TRIB3, HAPLN2, SGCG, TESMIN, CYCS, CTSZ, TACO1, LHFPL2, ENC1, PMFBP1, G0S2, LMNA, PELI1, IER3, SLC35D2, HLA-A, RAP1GAP, TRAPPC2L, HBG2, GOLGA8N, WWC3, ATF5, CALB1, MASP1, PHOSPHO1, H2AC12, SCNN1D, COMT, TUBE1, VSIG10, MAP1B, TRNP1, CNN1, GMFG, PTPRR, YES1, METRNL, SPN, CMIP, FBXL13, HBA2, IQUB, ELFN1, EPHB6, CDON, PDZD8, PDE11A, SMARCA2, IL16, CNST, NEU4, PTX3, C3AR1, FYB1, PAG1, GPT2, OTOP2, PLTP, VGF, PPP3CA, FAM117A, FAM124B, F2R, EMID1, VPS11, PRDM11, OXR1, TMPRSS4, PEPD, MYB, ESYT1, RPS6KA5, ELF4, ADGRD1, SLC9D1, LRIG3, FOXA2, SPHK1, DBNDD2, ABCD3, UBTD1, MFGE8, KCTD13, PLPPR2, AP1S3, SLC2A13, MMP17, NOL6, MEST, EPHA4, WNK2, RNF24, VASN, PGR, AMELX, PRTN3, PLXDC2, CTSH, RAG1, RTKN2, COXFA4, PTGFRN, C18orf54, NUP62CL, ORAI3, NT5M, MREG, RRP15, TP53I13, SLC16A3, CLCNKB, RAPGEF3, LOC728392, SLFN14, BCL2, STAP1, TMEM156, RTL6, ZFYVE28, IRAG2, AMER1, AQP9, MCOLN1, CADM2, CCNB1IP1, TLCD2, ANKRD55, B3GLCT, PHLDB1, TFAP2B, KBTBD6, CFH, AGO4, PECAM1, TRDN, SGK1, RNF130, MBOAT2, HDAC6, EEF1A2, SMCO4, ITM2B, MED13L, INPP5D, ZFAND3, DHRS12, ITGB1, ACSL1, NKD2, TRIM16, CEP85L, SPATA20, CHAC2, ODC1, ACOT11, LAIR1, RASSF8, TTLL1, ADM2, ZNF234, RAD21L1, HOXC13, DPEP2, GPR68, CACNA2D2, TRAPPC6A, TMSB4X, INAFM1, TJP3, RIMS3, DMTF1, ACHE, FAM228B, ITGA2B, PGAM5, SUSD3, CLVS2, HOXA1, ASNS, NAV2, SRRM3, LRRC75B, ANKRA2, SIK1, POP5, RAB3IL1, RAB31, CTNS, PAX8, BACH2, PRR22, FAM20C, BRME1, TSC22D1, TLR5, CFAP263, FAM171A1, GRK4, FMNL1, IRX4, RALB, CTSS, ZNF799, ZFYVE26, SMARCD3, DENND1C, FAM107B, ATP2B4, B4GALT6, CAPRIN2, PLEC, LCP2, PCSK9, OAT, MBNL3, CORO7, TIMM22, BBC3, TVP23A, HERC5, CD37, CACNA1H, CREB5, FOSL1, CMBL, SLC7A11, MORN4, PAQR8, RCOR1, BEND7, MAPK8IP2, PKIG, TMCC2, TNFAIP3, HMGCS1, ITPKA, FUT1, WDR77, DDB2, MAFF, ABHD6, PLPP7, TGOLN2, UCHL3, WDFY2, WIPF1, LAMP1, SLC4A1, GRAP2, ASIC4, AGAP1, IPO4, HLA-E, ERN1, SOSTDC1, PHYH, GPSM3, SURF2, VPS33A, TIPIN, EVI2A, GRHL1, CREB3L4, SEMA4B, CEBPB, CLIP2, PLXNB2, LAMP3, CISD1, LY6E, RRAGD, R3HDM2, SUPT3H, HGSNAT, LAMB3, HACE1, CLN6, KASH5, CD33, MMD, PPP1R18, CCND1, MEX3B, HIC1, ALAD, ERBB4, NYNRIN, B3GAT1, PRR5, MANBA, TLN2, PSME3, CD3D, CD9, CD44, THRA, RAP2B, WWTR1, ERICH2, NOP56, RASGRP4, SLC18A2, PPFIBP1, CXorf38, TNFSF13B, FAM133A, SERPINC1, SDC2, COXFA4L2, S1PR1, USH1G, TMPRSS11F, CDKN1A, MALT1, ZFP28, CLIC4, SLC61A1, PLCD1, CDK14, RCSD1, KIFC3, SLC18B1, LGI2, CNKSR1, FBXO48, FAXC, KIRREL1, SLC16A6, BFSP1, ULBP1, PPDPFL, MTCH2, GPR183, PTPN22, CLCF1, GATB, ZNF572, NMNAT3, CCR4, SORBS1, ANO1, SLC36A4, EPS8L2, DNAJB9, POLR3H, ZSCAN30, ACBD7, ZPLD1, RELN, CTH, TNNT1, PAPLN, VSIG4, RESF1, TCEAL8, PTPRS, SLC7A8, TFR2, SYTL5, COMMD4, OIP5, LGR4, EYS, CDC42EP3, CPD, F11R, DIPK1A, AEBP1, FAM178B, PVR, POP1, ARHGDIB, RASGRP1, WIPI1, TWF2, AREG, HEATR6, HTRA3, FERMT3, VIM, FRAT1, PITPNM1, RASGRP2, ADISSP, LATS2, SFXN2, TXNL4A, HOXA3, CEMIP2, SPACA6, BATF3, ITM2C, SDSL, ZC3H6, EVA1B, RAB37, SERINC2, ANPEP, VASP, KIF27, MMP15, RTN3, ANKAR, VCL, EPPK1, FCGR2A, VAMP4, AIG1, ALCAM, TUBA3C, PASD1, PLAU, ARHGAP18, LGALS1, HECA, OBSL1, SLC4A5, CNN2, ZNF521, FTSJ3, SMAP2, CBX4, SERINC5, ST3GAL3, DUSP5, HPCAL1, MR1, PRDM9, AGMO, EPAS1, APEX2, SLC30A4, DDIT4, GIPC3, FEZ1, TFPI, BEX4, PSEN1, PRELID2, HDAC7, P2RX4, FPR3, SENP7, ZNF726, NRP1, PRXL2A, GTPBP2, DUS3L, HRAS, TRANK1, PRKCB, ARL4C, SEMA4F, SLC35E2B, MRPL32, PLK2, MRPL39, KLHL5, MTHFR, VEGFA, PCSK4, CLCN5, ZNF25, RFX3, ICAM2, ANTXR2, POLR2F, NOTCH2, RASL10B, ACSF2, DBNDD1, RIN3, SLC6A6, DOK2, DDIT3, KPTN, MRTO4, PAPSS1, SPRY4, ZNF563, KLHL28, RBM20, FECH, SAMTOR, PDSS1, ADAMTS14, SMIM3, CCP110, IL17RC, SOWAHC, DCBLD2, SETDB2, RTN2, BCAS2, PBX4, ADRA1D, FAM47E, GATA6, TMEM150B, AFAP1, GUSB, TKTL1, GGT5, SEC31B, EPB42, ZKSCAN1, TOMM5, RPS26, BOK, PELI2, ACAT2, CFAP161, PLXNA1, ATP2A3, GSTA4, KLRG1, DUSP10, DDX53, ZNF98, ATP6V1A, ZNF439, SRM, COL6A3, NRIP3, PLP2, GMPPA, CSPG5, VCF2, CMTM6, BATF, FADS1, CCDC148, AMN1, SLC4A7, PLD6, MRPS12, HSPE1, ZC3H12C, CD68, ZFAND1, CEP162, TSLIG3A, FAIM2, NUDT18, MRPS7, ITPR1, CELSR3, SCFD2, ADAM8, SNAPC5, WARS1, CLEC4D, CTNNBIP1, QSOX1, ZMAT3, SHOX2, IL20RB, SLC25A29, MPP1, RFK, FEV, DHX9, OSBPL11, SUCNR1, EMP3, ABR, LRRC58, TBX15, PTTG1IP, GYPB, ELAPOR2, PLAGL1, IKZF2, SPTLC2, DCT, BRCC3, MAPK4, H2AC4, PPM1M, ABAT, ATP6V0E2, PLCL1, RAPGEF5, SLC13A3, GPATCH4, STON1, ITGB2, P2RY14, TSC22D3, IL1RAP, GET3, RIPK2, TES, PTPRH, IRS1, SPAG4, ARAP3, SLIRP, TMEM14A, FAM53A, MYO15B, DEGS2, ELOVL7, ADAP1, ZDHHC9, ASCL2, EIF1, SORD, CPED1, ITGB5, MRPL1, HBD, FSTL5, NCOA3, NCOA7, NEBL, CAB39L, VAC14, ANAPC4, CIB2, KAZALD1, TMEM116, FADS3, RAB27B, PPM1H, SHF, SIX5, EFNA1, EDNRB, HBA1, TMEM65, OGDHL, TNFRSF21, NCKAP1L, DOCK2, IFITM3, MAP7, PRDX1, MTG1, DDX19A, DTX2, TOX, FOXC1, TSPO, SLC38A2, TRIM8, ERMP1, NOXA1, CELF2, SAMD4A, BBS12, MAML2, POLR1G, CNTRL, HERPUD1, ARHGAP6, MKNK2, CTTNBP2, ATP5MC1, BIN1, MDK, SEL1L, TMEM45A, CPXM1, TF, KLHL6, RUNX1, TRUB2, CYB5R2, STON2, CDK19, SYNE3, DIAPH1, KRCC1, P2RX7, SKAP2, DNAAF9, H6PD, GRK2, PDIA5, ADCY6, DEF6, PINX1, SLC22A23, PPOX, HEMGN, UPP1, GLRX, DNASE1L1, GPR65, TMSB10, RBM19, ST6GAL1, CTF1, CEBPG, POU4F1, TACC2, FGF5, TLN1, PMAIP1, NFIB, FAM131A, INSYN2B, TSLP, SEMA4A, TIMP1, PRPF31, NIBAN2, SMOX, SLC22A4, LRP12, ANKRD63, MLC1, SEMA3F, TCN1, SPTB, SLC8B1, GASK1B, MMP14, GALNT1, SYTL1, KLF8, ABCB1, GCDH, BICDL1, CHST3, NAGPA, HSD17B10, CLUH, ENPP3, MTHFD2, GPRC5C, CDKN1C, PAWR, RARG, RNF122, TRMT61A, ZNF862, IDH2, EIF5A, MRPL21, SLC2A10, SUSD1, IL4R, ZNF697, NEFH, INPP1, GNL3, RPUSD2, MLKL, TRIOBP, INPP4A, MBNL2, TOMM40, COLGALT2, LYZ, AKAP6, SERPINE2, ASRGL1, SGPP1, GPATCH3, LYAR, TLCD1, YPEL1, GDAP1, IL1R1, SLC30A10, ZNF736, GNAL, NTMT1, MTURN, MRPS18C, CYB5D1, MAGEB17, LILRA2, ZNF492, MAP3K5, CNRIP1, COL4A2, ZNF550, KRT12, SH2B3, TCEA2, DNLZ, JDP2, TRIB2, CLGN, MIX23, IMP3, MTM1, EBNA1BP2, AGPAT4, COMMD9, STX11, CD69, CYP3A5, NPAS1, CDHR1, ZNF35, PKP3, MED30, CCDC15, GJC1, MAGEB16, PLEKHA2, SHOC1, GAS2L1, RASGRP3, SLC11A1, ANO9, CXCL2, PSMB2, MRPL40, PRR29, SLC39A11, CEP170, PPP1R3C, PEAR1, LBH, COL6A5, LCA5, SLC26A11, ACSL4, IMPA2, PTGES3L, SCAND3, SLC12A6, ERLIN1, NOC2L, GLUL, SH2D1B, BIK, SH3BGRL, SDC1, CCDC71L, NR5A2, TBX3, TRPV2, DPP10, KCND1, PHF11, RGS18, PROB1, LPAR2, SLC5A3, RHCE, PLCG2, NOL10, CHFR, ANKIB1, KLF7, ALDH1L2, PDGFA, FNDC3B, ASTN1, PIR, PRF1, CD47, TBXAS1, INTS6L, AMFR, DLG4, RHOH, RBM47, SDC3, HTR1F, GFOD1, GRIK5, CIITA, SEMA3A, CTBS, BSN, C11orf96, AQP1, TEAD1, SOS1, ZSCAN9, MRPS17, LIPC, LRRC4B, NDUFB2, VGLL4, APOBEC3B, PC, C20orf203, STRIP2, ATP6V1C1, TRPC1, NRROS, C11orf21, WNT10B, SH3BGRL3, RAB26, KAZN, CYFIP2, ANK1, PPP1R16B, FOXL2NB, SUCO, ZBTB38, GYPE, C12orf75, ELF1, ELOF1, CNKSR3, GFPT1, ESPN, MTMR8, PLD1, CXCL3, TEX11, NOP16, GDF15, RAB27A, ANXA3, ISYNA1, TSPAN17, FAM171A2, DKKL1, RINL, RPL26L1, ARHGEF2, HBZ, HTRA1, GALNT12, TEC, AHR, GNG12, TIMM8B, HSPA6, ADAM10, GPR85, FGF2, XKR9, DNAJA1, CPNE8, PLIN3, SETD6, PCDH18, WT1, AFF3, MPHOSPH6, KLF13, SLC2A3, TSPYL6, TARP, TCEAL9, CEBPD, ASGR1, PPM1E, SLC30A1, MICALL1, PBXIP1, CSKMT, P2RY1, PKD1L2, ME1, NPW, WWC2, AR, MYOM1, LINGO3, BTBD8, IL2RA, ARHGAP26, FBXL20, ASS1, VEPH1, PAGE1, DOCK11, POC1B, PROCA1, PDRG1, LPCAT2, RNF182, FLNA, RCBTB2, CSRP1, IFFO2, SEC14L6, SERPINI1, SUSD4, MMP11, TNFRSF1A, ARHGAP25, TOP6BL, TNFAIP8, MEF2C, BMERB1, CTCFL, PRSS57, CCPG1, UNC5B, P2RX5, TMCO4, PTPRC, SCML1, ZSWIM5, MRC2, SKIC8, CARF, F2RL3, GAB3, NHLRC4, ETV6, GGACT, TRIM38, TTYH3, CRB2, CPLX1, CRPPA, CEACAM18, PTPRF, TGM2, KLHL18, AMT, NALF2, NOXO1, UTP20, PDE9A, BLTP1, HOMER3, BPGM, NLRP1, ADRB1, GDAP1L1, HSPA8, KNSTRN, GPX8, EIF4E3, CPEB2, ELOVL5, ZNF429, APLF, SAMD10, GPR3, RHOB, GNA15, MAGED1, ERFE, PTMS, DEPDC4, SH3BGRL2, LRRC23, EPGN, HBG1, DOHH, FBXO21, CEBPA, SLC16A5, IGSF11, IRF2, PRELID1, AKR1E2, ACTN2, NPTXR, GK, TMEM145, SLC38A7, STXBP5, C1RL, TMCC3, TBXA2R, HSP90AA1, EGR1, DOCK8, STC2, PTAFR, PTS, ERO1B, PNCK, PCDHB5, NOTCH1, ZNF333, RRS1, CABCOCO1, NEDD4, POU3F2, S100A11, GPAM, SLC10A4, CFAP45, RHD, PIM1, CDKN2D, KLHL24, PODXL, SLC40A1, CPPED1, CCDC74A, TNFRSF10A, SLC2A1, WDCP, DUSP7, MYO1F, ARID4A, KCNK5, ADGRG6, ACSM3, BRSK1, ST3GAL1, MYLK, STING1, CASP9, ERMAP, RBCK1, LRP1, RRP9, TCEA3, DSTN, IL23A, KCNN1, SIGLEC12, MID1, SPI1, ANXA1, RNLS, ZNF555, RND2, ZNF169, TMEM154, TRAK2, PHGDH, HIVEP2, GPR132, DOK1, TTC32, VDR, APOBEC3D, MS4A3, EIF5AL1, ATP7B, RNF41, ANGPT1, BMP6, SPTA1, STOM, UNC13D, VWDE, PWP1, APOBR, JPH3, KIF7, DDX49, VMA22, NEK3, GAS6, HSPH1, NAV1, ITGA4, HDHD3, ANAPC15, CDH12, PYCR3, ZNF493, NDUFB6, XIRP1, MTX3, ATP5MC3, GAB2, PIK3CB, PRG2, MARCKS, PABPC1L, TGIF1, ALPK1, RRP1, PFKM, CSTA, MYBBP1A, PDP1, TSPAN13, HSD17B11, HYAL3, QRICH2, CPAP, HS1BP3, UQCR10, ZAR1, TGFBR2, MPPE1, PITX1, FCHO1, MEGF6, IGFL2, AKAP7, CAMKV, ARRB2, ECE1, DORIP1, MS4A6A, RASA3, GALM, PIP5K1B, RPP25, FILIP1L, SHC4, USP2, DPCD, PDE8A, SLC38A5, POU6F1, CRYBG2, CAV2, DIRAS3, HEY1, CREB3L1, MYEOV, ANKRD28, EFCAB12, SPNS2, OTUD1, NUCB2, ATG16L2, RHOG, LAPTM5, RAB3D, IL6, GYPA, CYP4V2, DNAJC4, GRAMD4, ZNF711, PTPN7, TMEM44, KIF21B, TENT5B, EML5, GPRASP3, ALDH3A2, MFSD2B, CCNG2, RUNX2, PIK3CG, TTC7B, EPB41L4A, ACRBP, CRYAB, TENT5C, ADGRE1, PLXNA2, CITED4, KCNK1, ATF3, NEK5, BHLHE40, AHSA1, CD226, SLC24A2, ADGRB3, USP44, PHLDA2, DLK1, PYGL, NME7, SCARF1, HAPLN3, AQP10, TAP2, SIL1, LPAR5, POLR3G, CECR2, KIAA1549, LINGO1, RHPN2, STAP2, TMPPE, IFT140, NME1, PRICKLE1, ELOA, TMEM158, C3orf80, PRSS8, ARHGAP9, CA7, GPD2, SIGIRR, PES1, CORO1A, EFHC2, ZNF606, CAPG, ETV1, PPARD, POLR2L, UTRN, ABI2, FLYWCH1, ZDHHC2, PSAT1, ABHD2, MAP1LC3B, GIPR, IGF1, ADAMTS9, ACCS, CXADR, PLA2G2C, STBD1, P2RX1, DCTN4, RBMS1, ESRRB, CCDC34, ARHGAP10, METTL25, ZBTB20, ANXA6, GRPR, EIF4A3, ORAI2, ZNF277, TESPA1, VAV1, NDFIP2, CHAC1, PNO1, DMD, KLHL4, VSIR, NAP1L5, ADA, SLC2A11, MUC19, ZSCAN18, RRP1B, TPST2, ZCWPW1, ZNF792, ATF7IP2, GRIN2D, IGFBP4, CYTH4, C22orf23, LTBP4, PPIC, IL40, PKLR, MFAP3L, RXRA, RBP5, SLC35D3, SIGLEC8, LGALS12, NCK2, ACBD4, FRMD4A, ADCK1, SDCCAG8, APPL1, HEXIM2, MRPS11, GUK1, ADGRE2, VMA12, ONECUT2, SH3TC1, PTCH2, SEL1L3, SLC35F3, TIGAR, SLC25A10, FUT8, PIGW, ARHGEF6, AXL, COMMD6, ATG9B, SLC44A5, NR3C1, BAHCC1, STRA6, MYADM, RASSF5, ANK3, GNAQ, FBXO27, PLA2G6, CCDC191, ELMO1, HLA-DRA, GPR55, GABRE, NDUFS6, HEPH, FAM222A, MACC1, CD300A, HBE1, SYBU, C1orf226, RPUSD1, DAB2IP
